Gene lists read by software from the paper's tables and supplementary files (Rummagene). Names were converted to human gene symbols, whatever the organism studied; row order is not kept.

Genes (132): OTX1 RCOR2 GRHL3 FOXK2 MEF2A HOXA2 PPARA SMAD4 HIVEP1 KLF5 ZFPM1 NR2C2 ELF4 NFYA IRF6 YBX3 TFEC ZNF274 DLX6 SKI SOX6 ATF4 ZNF146 FOXM1 PLAG1 HOXA1 MIER1 MYBL2 ZNF644 CREM NFAT5 DLX5 ZNF384 SRF CREB3L2 ZNF22 STAT1 SOX4 ESRRA NFATC3 BCL11B FOSL2 NFIB E2F3 TFDP1 SOX11 TBX21 E2F5 KLF11 SOX10 BATF2 IRX1 KLF13 GABPA PAX6 STAT3 MAF CBFB FOXN2 IRX6 TFAM RARB SIX3 ZIC1 STAT4 CDC5L GRHL1 ETV5 TFDP2 IRF8 TCF7L1 RXRB TCF7L2 SOX9 HSF2 FOXC1 ARNT SOX8 MLXIP CEBPZ PRDM2 SNAPC4 ESR2 NR6A1 SNAI1 ETS2 MYBL1 NFYC POU6F1 CEBPB MAFG HIVEP2 KLF12 PPARD RFX3 ETV7 FOXJ2 NFE2L3 RELB YBX1 HIC2 TBX19 ETS1 ZNF593 TCF3 ELF5 BACH1 POU4F1 CEBPG ETV6 LHX2 GATA6 NKX2-5 TFEB CREB5 EZH2 E2F2 NFKB2 DMRT1 POU2F2 IRF4 TEAD4 MLX HOXD13 PRDM1 SPIB BMAL2 NFATC1 TFCP2L1 RUNX3 MYC PLAGL1
Column: oncotarget-07-13106-s002.xlsx-Supp_Table_1_-_RNA_express-Unnamed_1
Caption: are shown in Figure 1D; the complete set of significant genes is listed in **Supplementary Table S1**

Genes (105): E2F3 E2F6 AHR ARNT MECOM SOX21 KLF5 ETV4 AR SP1 NKX2-5 ATF2 HIC1 GATA3 E2F5 TFAP2A KLF10 KLF8 CDC5L WT1 EGR1 KLF1 HNF1B E2F2 SP3 NFYA EGR3 ATF4 FOXM1 KLF16 KLF3 FOXA3 KLF2 KLF12 KLF15 TBP FOXL1 CREB5 E2F8 NFYC AIRE SOX10 E2F1 ATF1 STAT1 KLF17 TCF4 SOX4 HNF1A ATF6 CEBPG USF1 SOX7 NKX6-1 SOX30 E2F4 CDX1 SOX3 ATF5 SOX14 TFDP2 CEBPB TEAD2 EGR4 KLF7 SOX17 FOXA2 KLF4 ATF7 KLF6 LHX3 SP2 SOX15 SOX11 FOXA1 CREB3 SOX2 ARID5B LEF1 NKX3-1 CRX SOX12 BPTF MYC E2F7 KLF14 SOX8 SOX6 CREB1 KLF9 KLF13 SOX5 NFYB CEBPA KLF11 SOX9 ATF3 TFAP2C HMX1 PPARA MAX FOXI1 SOX1 TFDP1 SOX13
Column: oncotarget-07-13106-s005.xlsx-Supp_Table_4_-_motif_TF_genes-Supplementary_Table_4_-_Transcription_factor_genes_with_increased_motif_frequency_in_promoters_of_basal-like_genes
Caption: 109 unique transcription factor genes that recognize the motifs overrepresented in BLBC gene promoters (**Supplementary Table S4**)

Genes (29): SOX9 NFKB2 KLF5 CDC5L FOXM1 E2F5 PPARD NFYC ARNT CREB5 E2F2 CEBPG TFDP1 RXRB CEBPB KLF11 E2F3 STAT1 MYC SOX4 SOX11 NFYA KLF12 ATF4 PPARA SOX10 KLF13 FOSL2 SOX6
Column: oncotarget-07-13106.nxml--siRNA
Caption: 33 candidate transcription factors in a set of BLBC and non-BLBC cell lines (Table **1**)  Results of siRNA growth screen of candidate basal-like transcription factorsBT20SOX11ATF4FOXM1FOSL2TFDP1MYCCDC5LNFKB2E2F2KLF5RXRBSOX6E2F5NFYACEBPBCEBPGSOX4KLF11KLF13NFYCSOX9SOX10CREB5PPARDARNTSTAT1PPARAKLF12E2F3Growth relative to siLuc after 6 days

Genes (112): GSTP1 CD47 RTCA ITGA6 TUT4 PRDX4 ATAD2 E2F3 PLCG2 S100A1 CKS2 JPT1 SYNCRIP SLC7A5 SEMA4D SLC5A6 NCK1 GARS1 XPOT BTG3 ST14 PAPSS1 PRPSAP1 TNFAIP3 AMD1 MCM4 TRIP13 NFIL3 STX6 TP53BP2 PLAUR MYC CDK2AP1 DDX21 TYMS ITM2C ODC1 HIRA SLC26A2 SLC9A6 CDH3 PFN1 NDRG1 MSN PPP1CB GTPBP4 EZH2 DNMT1 PELI1 WWP2 PFKP MFGE8 BIRC5 USP1 GART ID4 GMPS UBE2E3 SRPK1 FZD7 GPSM2 FASTKD4 CEACAM1 FABP5 PLSCR1 S100A10 SNRPD1 UBA2 IMPA2 RANBP1 DDX18 IFRD1 MCM3 CSTB OXCT1 TAF11 XPO1 GGH CCT4 KPNA2 LMNB2 FEN1 MCM5 ANP32E NUP93 SSR1 ZNF146 GBP1 PTTG1 UCK2 NASP MCM6 CCNA2 HTATIP2 EED CENPF CRYAB NUP160 MLF1 YBX3 MPZL1 CDC25B HMGN4 IVNS1ABP EXT1 UBE2C RFC4 TUBB SCARB1 LAD1 ECHDC1 SLPI
Column: oncotarget-07-13106-s003.xlsx-Supp_Table_2_-117_BLBC_gene_set-Unnamed_2
Caption: non-BLBC (with a p-value <0.01) in three previously published, independent breast tumor microarrays [6–8] (**Supplementary Table S2**)

Genes (9): FOXC1 SFRP1 NUF2 MIA ANLN SOX11 CCNE1 MELK KRT14
Column: oncotarget-07-13106-s007.xlsx-Supp_Table_6_qPCR_primer_seq-Supplementary_Table_6_-_qPCR_primer_and_probe_sets
Caption: and growth assays were performed as previously described [47]. qPCR sequences are listed in **Supplementary Table S6**

Paper: PMC4914345
